Paper: PMC7530476
Source: Rummagene, which extracts columns of genes from supplementary tables. Genes are given as human symbols even where the study used another organism, and not in the table's order.

Column: BMRI2020-5160396.nxml--Gene_symbol
Caption: Each gene was assigned a level value to indicate its likelihood of being oncogenes. **Table 1**  Top fifteen inferred oncogenesRAB31ENSG00000257184RAB4B-EGLN2HOXA10HOXD12ACSL5RERGWNT7BRIT2RHOCFLT1DNAJC27ACSL4RIT1RHEBL1
Genes (13): RIT2, FLT1, HOXD12, DNAJC27, ACSL5, RERG, RIT1, RHOC, RAB31, RHEBL1, HOXA10, ACSL4, WNT7B
